Paper: PMC4213513
Source: Rummagene, which extracts columns of genes from supplementary tables. Genes are given as human symbols even where the study used another organism, and not in the table's order.

Column: 13073_2014_81_MOESM3_ESM.xlsx-Table_S2-Unnamed_1
Genes (84): NLRP7, BAX, FKBP1A, BANF1, S100A8, CCL27, CD8A, TRIM45, TOM1, RPA1, CASP9, B2M, ANG, CLIC1, SELE, TNFSF13B, GEMIN6, MAPRE1, APOH, ATXN3, PRDX5, BDH2, RWDD1, CRP, PTGES3, TBCC, OARD1, PSMD7, HRAS, SOD2, TIMP1, RBP5, KDM5C, IL13, ANP32A, PHPT1, LGALS4, TRNAU1AP, AKT1, CD28, IFT54, ETV6, VAV3, UCHL1, TECR, STAP1, DOK2, IFNA2, IFNB1, TSEN15, GUCA2A, IL18, SOD1, IFNL3, CNTFR, PSMG3, DBNL, THAP1, VPS29, FLT3LG, GLRX, EPO, CSNK2B, CIAPIN1, PIK3CA, TXN, PARVA, NCF1, LXN, PCNA, CXADR, IL4, AGAP2, S100A7, DEK, U2AF2, UBE2I, COMMD1, PLEK, WIF1, HTRA1, GH1, APOBEC3G, XRCC1

Column: 13073_2014_81_MOESM1_ESM.xlsx-Table_S1-Table_S1_List_of_2_262_somatic_mutations_in_the_pocket_regions_across_369_unique_proteins
Genes (367): NLRP7, DHRS1, RWDD1, RUNX1T1, TREX2, CD5, ALKBH3, FADD, CD8A, ABL1, CNTFR, TRADD, COL9A1, EEF1B2, CHEK2, MYBPC2, APOBEC2, RBM11, PARVA, BAX, KLRD1, YTHDC2, MAGI1, AGAP2, GEMIN6, PLEK, FSHR, MVP, PHPT1, PARD6A, SMURF2, RPA1, RAPGEFL1, REV1, BRPF1, MUTYH, PCSK9, C8G, ELL2, NCBP2, HINT1, CSTA, CD3E, WIF1, PCNA, HBA1, ADRB2, GSN, KIF22, AKT1, DUSP15, LCN2, SNRPA, BANF1, PIK3R1, TREM1, RGS3, NAF1, VAV2, LCP2, UBE2U, MOCS3, ANG, SPON2, COMMD1, HSD17B14, IL23A, CTDSP1, NUDT21, BMPR2, STIM1, PLEKHA4, LGALS4, MIOX, ITGA2, RUNX1, IL6ST, TRIP4, AMD1, SELE, DSG2, SPON1, TXN, IL33, PIK3C2A, IL3, FER, F5, MMP9, NLRP1, CLC, TNFAIP6, AIMP1, DDX50, PCTP, ARID1A, MKI67, SMAD3, UCHL1, DCK, DBNL, TSEN15, CADM3, NMNAT1, SNX22, STARD13, SMARCA2, MIA, FLNB, EBF1, LTF, ANP32A, COCH, FLYWCH1, GSTA1, TNFSF13B, PLCE1, SNRPD1, TXN2, FAF1, MYBPC3, IL2, EIF2S1, FERMT3, HRAS, TGM3, OSM, CSTF2, MAST4, APOBEC3G, USP8, SETDB1, SPEF1, KLK4, PSMD7, APAF1, ICAM3, UBE2I, MAD2L2, GLRX, S100A7, CSNK2B, OCRL, CRADD, DYNLL1, MGMT, PRDX5, IFNA2, UBE2C, TIMP1, ANAPC10, MTCP1, DGKA, RHOA, OARD1, WWC1, ARNT, LDB3, CD28, SPARC, MAPRE1, CLIC1, ECE2, TRNAU1AP, FYB1, LAMTOR3, CARD18, NCR2, CXADR, IL12A, APOH, IL22, OTUB2, RLBP1, DUSP3, VWF, BLVRB, IRF3, ITCH, IFNG, XRCC1, AXL, CASP9, NR1H2, NPC1, ILK, PATJ, B2M, NCOA5, MTHFS, IL18, GTF2H1, SMAP1, RFPL4A, SUFU, HTRA1, FKBP1A, CYBB, TOM1, USP15, CSF2RB, RPS6KA5, LYPLA1, CD38, THAP1, NAA50, NXT1, EXOSC5, RPA3, PYCARD, HTATIP2, SPEG, SWAP70, ERH, CREG1, NUDT3, TDRKH, SIGLEC7, TMX2, EIF4B, BDH2, RET, ATXN3, GUCA2A, NCAM2, IL13, RASL12, MCPH1, NTAQ1, TP53, GM2A, NCF2, ARHGAP5, TTR, HGF, BTK, DICER1, EPS15, SCAF8, SPTBN1, TRAPPC6B, COL18A1, IFT54, FARSB, BCL6, PLA2G4A, AQP1, FN1, UBE2J2, CSF2, MIF, RIMS2, LXN, SOD1, APOD, SNX1, ANTXR2, KIT, PCMT1, KDM5C, PSMF1, CRP, CTSD, POLL, GFRA3, DEK, KITLG, EPAS1, NIP7, SHBG, IL1B, PASK, VPS36, IFNB1, CFB, EHBP1, PTPRF, IFT25, PPP3R1, DBT, UMPS, ZCRB1, TBCC, LIG4, B3GAT3, SOD2, RNF17, RTF1, NFATC4, TJP1, PSAP, SCP2, U2AF2, PMVK, TRIM45, SAT1, PTPRN, CD44, EIF3K, PIK3CA, AAMDC, CCL27, PIGR, ULBP3, TP53BP2, HPRT1, COPZ1, PTGES3, USH1C, LY96, ACY1, UNG, PRDM2, NEURL4, SF3A1, RBP5, STEAP3, IL1RN, PLG, METTL16, NCF1, S100A8, IFNL3, STAP1, SCML2, TPRKB, CTSC, ELOB, IL15, NAV2, DUSP6, STARD5, RBBP6, PMM2, IL4, GNPNAT1, VAV3, PTPN13, MYD88, GALNT2, TECR, PSMG3, MMP8, CIAPIN1, GTF2E2, IL21, TIGAR, IFI16, VPS29, CCND1, P4HB, FLT3LG, ARL8A, EPO, DOK2, TPMT, PLCG2, HPGDS, BCL2A1, ETV6, GH1, HBA2, RNF168, F13A1, COL4A1, NUDT1, USP7

Column: 13073_2014_81_MOESM1_ESM.xlsx-Table_S1-Unnamed_5
Genes (368): EPO, ETV6, FER, CRADD, FSHR, IFT25, TPMT, EPS15, PSMG3, BRPF1, B2M, SPON2, CLC, MAPRE1, CIAPIN1, HPGDS, NUDT21, UBE2U, CTSC, ARL8A, VAV3, LY96, UBE2C, IL23A, ALKBH3, CD5, USH1C, SPON1, VPS36, ELOB, MYBPC3, ABL1, RUNX1T1, IFI16, LIG4, SMURF2, IFT54, PIK3CA, LAMTOR3, LGALS4, TNFAIP6, BDH2, SPARC, ERH, NCBP2, NFATC4, PCNA, FLYWCH1, MIF, AAMDC, APOBEC3G, PYCARD, DBT, IL3, ICAM3, SCP2, TP53, VAV2, WWC1, CD44, FLNB, NAV2, ANP32A, STARD5, GEMIN6, MGMT, ANAPC10, SMAD3, MAST4, AMD1, RLBP1, MAD2L2, KIF22, HBA2, LDB3, ECE2, GLRX, SPTBN1, RET, TBCC, HINT1, METTL16, PSMD7, TRAPPC6B, TOM1, MKI67, CSTA, ARID1A, IL18, FADD, CRYBG1, UCHL1, MMP8, NCF2, FYB1, GALNT2, IL4, RPA1, COL18A1, RHOA, RUNX1, CRP, RASL12, MYD88, KDM5C, VWF, AQP1, STAP1, DCK, GFRA3, BAX, YTHDC2, STEAP3, PARVA, CD28, ANG, USP15, TTR, ARHGAP5, ADRB2, CXADR, GSTA1, KIT, UNG, BCL2A1, CSTF2, KLK4, U2AF2, PARD6A, EEF1B2, AGAP2, RAPGEFL1, TP53BP2, WIF1, PLEK, NUDT3, TJP1, MVP, FLT3LG, BANF1, F13A1, PMM2, MUTYH, RTF1, NAA50, PLCE1, SPEG, APOH, EIF3K, UBE2J2, FKBP1A, RNF17, RGS3, ELL2, STARD13, IL21, IL1B, IFNB1, AKT1, CADM3, SNRPD1, LCP2, CD8A, ATXN3, TIGAR, PCSK9, BLVRB, DBNL, RBBP6, SNRPA, EPAS1, PMVK, MIA, PRDM2, MAGI1, PLEKHA4, TRIP4, FARSB, EBF1, SCAF8, NIP7, TXN, IL6ST, GTF2E2, TRIM45, AXL, POLL, STIM1, DGKA, LYPLA1, NR1H2, MCPH1, GH1, DEK, IL13, PRDX5, IL12A, SMARCA2, PIK3R1, SELE, SUFU, GNPNAT1, USP8, PTPRN, NPC1, F5, NTAQ1, CHEK2, SEPTIN2, SPEF1, PIGR, ILK, IL1RN, AIMP1, RWDD1, IL15, LTF, TECR, B3GAT3, ANTXR2, IL2, SWAP70, S100A8, NLRP7, PHPT1, DDX50, FN1, RNF168, SHBG, TPRKB, PSMF1, KLRD1, SNX1, APOBEC2, CD3E, OTUB2, LXN, C8G, PTGES3, BMPR2, FAF1, OCRL, NCR2, CREG1, COL4A1, XRCC1, RBM11, IFNL3, HSD17B14, GSN, UMPS, CSF2, TRADD, FERMT3, NLRP1, CCND1, MIOX, ACY1, ARNT, IFNG, TREM1, MMP9, HBA1, HGF, SMAP1, CCL27, HTRA1, CTSD, PIK3C2A, RFPL4A, PTPN13, KITLG, TIMP1, OARD1, PSAP, CARD18, CYBB, SAT1, MYBPC2, MTHFS, CASP9, ITCH, PATJ, CLIC1, BCL6, IRF3, PASK, USP7, SIGLEC7, TRNAU1AP, GM2A, THAP1, GUCA2A, OSM, RIMS2, P4HB, DUSP6, GTF2H1, EHBP1, DUSP3, LCN2, TDRKH, RPA3, DUSP15, ITGA2, DYNLL1, CSNK2B, SNX22, EIF2S1, NCAM2, TMX2, CSF2RB, SETDB1, CTDSP1, NUDT1, CNTFR, COPZ1, RPS6KA5, APAF1, PLA2G4A, VPS29, RBP5, DOK2, IL22, NEURL4, DHRS1, COCH, COMMD1, MTCP1, DSG2, NAF1, IL33, NCOA5, HRAS, ULBP3, CD38, CFB, HPRT1, PCMT1, ZCRB1, PTPRF, NXT1, SF3A1, PCTP, NMNAT1, NCF1, COL9A1, EIF4B, EXOSC5, TSEN15, APOD, IFNA2, SCML2, TGM3, TXN2, S100A7, UBE2I, PLCG2, PLG, REV1, TREX2, MOCS3, SOD1, PPP3R1, TNFSF13B, HTATIP2, DICER1, BTK
